Paper: PMC3634442
Source: Rummagene, which extracts columns of genes from supplementary tables. Genes are given as human symbols even where the study used another organism, and not in the table's order.

Column: ijms-14-06090-s002.xlsx-Sheet0-Unnamed_3
Caption: real-time RT-PCR (Figure 5b). The top 100 differentially expressed genes were listed in the **Table S1**  Table S1. Differentially expressed genes between PAX2 knockdown (XLSX, 18 KB)  Click here for additional data file
Genes (93): SALL1, CDCP1, METTL21A, HS3ST3A1, DMC1, KLHL9, STC2, COL1A1, APOF, LYN, LPCAT2, PAX2, TSPAN12, GREM1, COL12A1, CTSC, NRTN, CDC42EP3, SHISA2, CALCRL, TLR4, ANK3, ARL4C, ANXA1, DOK5, TNFRSF11B, CTNND2, RAB39B, SEL1L3, MSX1, HUNK, SLC20A1, CHML, ETS2, ADAM19, SYCE1L, ABCA1, PEX5L, DCBLD1, CRISPLD2, LIX1, ZBED2, SH3KBP1, SMIM2, CD44, PKDCC, PRSS23, HS3ST3B1, PLCXD2, PPP1R14A, SAE1, FREM2, UACA, MAP1B, LYPD1, SLC41A2, APIP, CHST11, NFE2L3, NAALADL2, MYO1B, RHOBTB3, SCEL, COL8A1, HS6ST2, ROR1, POSTN, KITLG, DSP, SIX1, CALD1, FTHL17, FSIP2, SCIN, WFDC1, FZD10, C2CD4A, ITGA6, EPHA4, NKAIN4, CCND2, EPPK1, CCDC83, COL6A1, FGF9, ATRNL1, FHL2, ST3GAL5, G0S2, NREP, CLDN11, ARRDC3, AHNAK2
